Source: Rummagene, which extracts columns of genes from supplementary tables. Genes are given as human symbols even where the study used another organism, and not in the table's order.

Genes (268): TEX15 CNTN1 ANTXR1 SLC2A12 SLC34A2 TBX20 TRPA1 PDE10A ADAM12 SHISAL1 GABRQ SUCNR1 COMMD3-BMI1 F13A1 MOXD1 LHX1 NID2 USP34 ANKRD34B APAF1 PABPC4L MGAM2 RASSF8 CD8B2 ZNF724 PROKR2 NOMO3 SLC6A15 NCR3LG1 GNAT3 EHF NXPH2 RFX4 BTBD8 ATP8A2 FABP12 SACK1B IL21 HRH2 CLDN10 AVPR1B TNR ANLN KIF14 PDE3A CCR4 TLR8 FDCSP LOC127814297 IGF2BP1 SEC14L4 POU4F1 ZNF770 ROCK1 AQP9 ASCC3 ADAMTS12 E2F7 ITGB1 TFRC POPDC1 FPR3 KIF21A KIAA1549L FGG MORC1 FGF5 POU3F2 WDR17 RAB3C SPSB4 ADD2 KCNA1 CR1 FGB ESCO2 TBXT CP POU4F3 FRRS1 PALM2AKAP2 CYP27C1 GREM1 RXFP3 ASAP2 B3GALT9 SCRT2 MAGEA10 CSNK2A3 NWD1 GTF2I KCNB2 KLHL1 CTSE CCDC117 GPR141 CPED1 TMEM200A NHSL2 CD84 MAGEA12 SV2B LGR5 NETO1 CRYBG3 DOCK11 LAX1 STAG1 CTAG2 MAGEC2 FGF21 ACOD1 ASPM CFHR4 DMBT1 DSG1 GBP5 KIF2A ROS1 MMP1 PPARGC1A OTOGL CHRNA6 GPR15 OPRK1 IP6K3 ECEL1 PLXNC1 ANKRD33B COL12A1 SMC4 SERPINB7 ZNF716 IRS4 ITGA4 BRCA2 KLHL11 SLCO4C1 PRKDC LYZ INA FAP PAGE2 BMAL2 SMC2 CNOT1 SGMS2 POSTN FN1 USP37 DPYSL5 RAB23 CD109 MED1 MAGEA4 KLHL34 ROR1 PIK3CG MUC7 RGS7BP SMR3A ACER2 DIO2 COL11A1 PCDH10 MMP8 MCTP2 KCNA3 ZBED6 CD177 ADCY7 UBD MMP12 SIGLEC6 MFAP3 PNMA5 ZNF699 RAD51AP1 VCAN ILDR2 CLEC6A RAPH1 ITGAV ADAMDEC1 FMO1 MYO3A EYA4 TRAPPC10 CCR8 TMEM178B CYBB DSC3 IGFBPL1 MTNR1A ZNF366 CORIN MAGEA6 UGT2B4 IL12RB2 TMEFF1 RAB3B RAB39A FBN1 ZNF727 CRTAC1 FPR2 CPLX2 ALDH1L2 EML5 KANK4 STK38L POMK TLR4 METTL24 COL10A1 GABRA3 SUPT20HL1 RECQL MXRA5 ITGB3 TRIM67 MAGEC1 CSAG1 LRRC15 GPR33 ZNF729 FAM135B ABCC4 DENND4C KNL1 CLSPN TIMP3 MAGEA3 BPIFA1 ABCA12 PTPRC FNDC1 FOXM1 SIM1 GDPD2 INHBA CEMIP IGF2BP3 CCNE2 ZNF892 MRC1 GPR55 RNF150 SULF1 SLC4A10 CLDN16 THBS2 FAM169A OR8G5 ANGPT1 ECT2 TRIM58 GALNT4 CLCN4 ACBD7 SEMA3D GPR174 CA10 RNF182 HMCN1 COCH GBP4 GRPR
Column: mmc2.xlsx-Differential_genes-Unnamed_9

Genes (21): RPA3 RAD51 RPA1 CD274 RECQL4 ATR RECQL5 CD8A CHEK2 RPA2 PARP1 BRCA1 MRE11 ERBB2 IL17A BLM ERCC1 PRKDC ATM FOXP3 RAD50
Column: mmc3.docx-5-Antigen
Caption: an association with high DCIS grade (p = 0.028) but not with other parameters (**Supplementary Table 2**)

Genes (17): ATR CHEK2 XRCC1 RAD51 ATM PRKDC ERCC1 RECQL4 RPA1 RPA2 RAD50 BLM BRCA2 RECQL5 BRCA1 XRCC6 MRE11
Column: mmc3.docx-6-DNA_repair_marker
Caption: an association with high DCIS grade (p = 0.028) but not with other parameters (**Supplementary Table 2**)

Genes (5): IL17A FOXP3 CD8A RECQL CD274
Column: mmc3.docx-18-Parameters
Caption: an association with high DCIS grade (p = 0.028) but not with other parameters (**Supplementary Table 2**)

Paper: PMC10777014
